Source: Rummagene, which extracts columns of genes from supplementary tables. Genes are given as human symbols even where the study used another organism, and not in the table's order.

Genes (5): PIK3CA, PDGFRA, CDKN2A, KIT, KRAS
Column: APJCP-20-3051.nxml--Unnamed_9
Caption: in rest of the 3 patients. The results of our study are shown in **Table 1**  Clinico-pathological Characteristics and Results of Mutational AnalysisKITNilKRASPDGFRACDKN2APIK3CANILN.A*

Paper: PMC6982673
